Paper: PMC13780473 (part 1 of 3)
Gene lists read by software from the paper's tables and supplementary files (Rummagene). Names were converted to human gene symbols, whatever the organism studied; row order is not kept.

Column: TASN_A_2754640_SM7977.xlsx-Table_S2-Unnamed_1
Genes (2487): NAT1, ADAMTSL4, GYPE, MCHR1, ECE1, PTPRA, ADAMTS1, CD84, P2RY2, PDE8B, IFNAR2, PLGLB1, BMP8A, COL10A1, MAP3K14, MPO, SIGMAR1, TF, HSP90AA1, DNMT3A, POGLUT1, DYRK4, AMPD3, PIP4K2C, IMPA2, RASGRP3, ADAMTS17, GSS, CD28, SIRPA, IGFBP4, CDC25A, P4HA1, HSPB1, COL18A1, F2RL3, TG, GSTZ1, PPIL2, FNDC5, FCRL2, SLC1A3, RNLS, ACACA, GLP1R, OPN1SW, HIF1A, PTGFR, IL23A, CDA, PPIE, WFIKKN1, COPA, GPX2, PDE6B, SIGLEC10, H3C2, STK17A, TLK1, TAC3, EPAS1, SRD5A3, TLR5, KCNK7, ANPEP, ACTN4, SLC29A3, PTGDR2, SCP2, ASIC3, PTPRB, EIF2AK3, SHISA2, CAPNS1, CDK6, RNPEP, JAK3, HSD17B3, MGST2, ATIC, CDK11B, FKRP, TNFRSF17, BAD, WNT5B, PAK1, SPON2, STKLD1, MGP, CD48, PRKCE, BGLAP, BACE1, GPR146, WNT10A, TTK, CD37, SIAE, CD163L1, VEGFB, CES4A, TNFAIP6, LRRK2, TRIB3, SLC6A9, ADHFE1, DHRS13, GPR135, CD68, DCK, SLC47A1, RAMP1, KCNJ2, PSMG3, CYP4F3, EIF2AK2, IL34, MYLK4, ABCB1, STK3, CYP1B1, GLIPR1L1, ACP5, TNKS, SFRP5, FES, REV3L, UGT2B17, SERPINB8, LPAR5, SLAMF8, ADAM9, CALU, PRLR, AKT3, MGLL, LAG3, CST3, PPIH, SERPINB2, IL7, CD207, PLA2G15, DMPK, QSOX2, CYP2R1, IL4R, CD8B, SLC9A1, PIK3CG, KLHL7, CD53, ABCC1, GLO1, GRK7, LILRA5, RNASE1, GLB1, GHRL, IL17RE, KIR2DL3, CHI3L2, WNT10B, ST3GAL3, WNT11, BACE2, LILRA4, CXCR1, HDAC11, GSTM2, CDCP1, F2R, SLC7A7, TPMT, RLN2, SLC12A3, PTH2R, TACR2, CD209, HTR6, PTGIR, KCNN4, BMPR1A, HDAC3, GUCY2D, LAP3, CCL5, H3-3A, HDAC1, IL31RA, ABCB4, BCAM, CHRNA10, GAPDH, S100B, CHST11, MELTF, FARS2, C1QC, CD151, S100A8, PDCD4, CCR6, CD79B, TNFRSF13B, VIPR2, IL17D, SPARC, SV2A, LGMN, AKT2, DNASE1L3, ISG15, FAM3C, NOS3, MARK4, HAGH, DSTYK, LARS1, KCNC4, ALOX15, GPM6A, DMKN, KCNMA1, CCDC3, MMP25, SFTPD, SRM, CD44, FOS, ALDH1B1, PPP5C, PDE9A, HRAS, AGER, GBA1, PCSK7, MMP24, NR3C1, CA11, RPS6KA2, TESK2, PDE1B, RNASE2, CCNE2, ABCC5, SCN9A, SECTM1, GPR141, ENPP3, CD163, STX1A, PIK3IP1, HSPA1B, LGALS3BP, CCR5, CXCR2, GGCX, IL6, GFPT1, POLB, PRR4, SCGB3A2, ULK1, OLR1, TMIGD2, UMPS, TLR10, C4BPA, SFRP2, ABCC6, CD6, P2RX6, LRPAP1, ATP1B3, CDC42BPG, BTD, DCPS, PRKG2, CD33, PPIF, FGFR1, GPR75, RTN4, COQ8B, PPME1, AZIN1, CDK9, LY9, CHRNB2, SULT1A2, CNR2, KLHL3, BCR, LGR4, NAALAD2, COL7A1, MATK, FBLN7, ECRG4, IGLL5, LTBR, SCNN1D, SAMD1, HLA-DPA1, STK38L, PTPN11, ULK3, RSPO4, NMUR1, CHST10, TULP2, ABI3BP, CD2, PSMA2, ALCAM, LTBP4, NEK11, IL10RB, TRPV5, HNRNPA1, CD3E, LEFTY1, EDN1, TNFAIP2, PCOLCE, SLC41A2, FGFBP3, LMCD1, TNNC1, SLC1A7, GDF15, HSP90AB1, DEFA3, TGFBI, GZMB, COXFA4, CCL8, CCR7, TIMP3, IL10, GSTK1, DYRK1A, KCNQ5, PRRT3, DHFR, GABBR1, RPN2, BRD3, FCGR3A, ADAM17, PDE7A, KCNJ11, SRC, MAP2K5, EIF2AK4, ICAM2, SERPING1, RB1, KLHL24, PRKCI, RLN1, ANGPTL6, CLCN1, PLOD1, SELENOP, EDEM2, RIOK1, CD200, CPA5, NOD2, SMAD3, PROC, IL24, EMC10, AGA, MMP28, NCOR2, KLHL21, ERO1A, SLC22A31, LPAR6, CDH2, IL2RA, ALOX5, PROZ, BRAF, CCR10, QPCT, MMP17, COL24A1, CRELD2, SLPI, H3-3B, RARB, MARK2, F7, BST2, CHST8, PPIL3, CMKLR1, SLC16A1, MUC1, POR, RARA, CREG1, ERP44, ADAMTS13, TGM3, GPI, JAK1, APEX1, TSPEAR, CNTNAP3, PTAFR, NISCH, RGS12, TNFRSF8, GSN, TNFRSF1A, NR1D1, MPI, CCNA2, SNCA, STYK1, GRN, ITGAE, PSENEN, ANKK1, FKTN, HP, KSR1, IGF2, SLC15A2, OLFML2A, EDAR, TUBB2B, TRPM2, RAF1, GALE, MAG, PRTN3, CD160, DPYD, SLC12A7, MMP11, GABRR2, FLT3LG, WEE1, ST3GAL1, TYMP, HIPK1, IMPA1, TNFRSF21, MLX, GRM2, HLA-DOB, NUCB2, CLCN2, SIRT1, CCNB1, PRKCSH, CGREF1, PLBD1, COMT, RPS6KA5, PKD2L2, PSMB8, PSMA7, TOP2B, SRPK1, PDE3B, CASP2, PREP, PTK7, CASP8, SUMF1, CTSK, SELPLG, TAF1A, ABCA2, PLK2, COL1A1, PLTP, ICAM1, DUT, PRF1, PSMB9, MGST1, CCNE1, ITGAX, AIMP1, HPGD, VCAN, FKBP4, PTGDR, SLC67A1, SPHK1, KCNJ10, FKBP1B, SIGLEC5, IL11RA, GRIK1, CD180, CLK4, DYRK1B, NR1H2, ENPP5, KLHL30, KLRK1, PDE6D, NAAA, IDE, FFAR2, STK24, HLA-DRB1, LOXL3, S100A9, APOBEC3G, SQLE, STK32C, PDE5A, COL19A1, PDE4B, CCR3, EPHB6, NEGR1, FUCA2, IL20RB, LATS2, KDM4A, SERPIND1, PDE4D, RIOK3, ITM2B, GFM2, SGK1, TEK, GH1, GALNS, CA8, ANG, PAM, DAGLB, CCL3L1, LMTK2, M6PR, AKR1C1, GSTM5, HFE, ABCA1, ABCA3, GSTM3, CACNA1I, CD96, PLA2G4B, CATSPER1, GRIK3, KCNN3, TOP1MT, GRIN3B, SOAT2, PDIA6, ADA, CD164, RAB35, ST3GAL2, BRD2, SLC22A5, MAP3K9, CAMK1D, FER, SLK, UGCG, TTBK2, SCN3A, LIPH, SIRPG, PSMB3, CSF3R, OXER1, UQCC3, DHRS9, ENPP2, ERBB3, SLC22A4, GZMA, AGPAT2, CES1, MAPT, MLYCD, FKBP11, MAP3K8, PPIA, TTL, FCGBP, GCLC, MAPK7, PARM1, BAMBI, CA13, NMB, MCOLN1, PAK6, KCNK13, SLC4A1, PDIA3, KLRD1, PXDN, EIF4H, IGFALS, NTN1, MFGE8, CSNK1D, PTGES, TXK, GPR27, RNASE3, CPT1B, FCRL3, MANF, CD81, CXCR5, TAPBPL, GRIN3A, PI3, SCARB1, PPP3CA, GFER, SARAF, ACTN1, SF3B3, GZMH, ALDH4A1, TNK1, SENP7, CD247, ADAM8, MUC6, MAP3K10, FFAR3, ALDH9A1, POMC, ALDH7A1, ITGB7, PTGS1, LIPA, CSNK2A1, ITGA2, GDF10, IRAK4, BTNL8, OLFML1, CKLF, PMEL, TECTA, CA2, SLC2A1, CSNK2A2, RNASE6, ICOSLG, CCN2, KLRC1, CYP2U1, CCR4, SOAT1, NLGN2, FAM20C, SEMA6B, TPSD1, GRIK4, FFAR4, FCRLA, MCOLN3, HPX, LEAP2, AXL, ADA2, PRKG1, DNASE1, CTSB, ELAVL1, MAPKAPK2, CD1D, KYNU, VSIG2, CR1L, PRKCZ, FOLR2, HEBP1, OAS1, NLRP3, CHGB, TARS1, PRPF4, ALDH5A1, FKBP7, CD22, BMP6, PTGS2, NEK1, LIPN, AMD1, FMO4, ITGA4, CHEK2, CSF2RB, ESM1, IL33R, CACNA2D3, CTDSP1, LMTK3, KCNQ4, CXCR4, IL4I1, STK38, CTSA, RIPK2, HLA-G, CD200R1, SMN2, TK1, ACVRL1, ATP2A3, TUBB, TULP3, GPR35, ULK4, ADAMTS8, ELOVL6, CDK8, FLT3, PLA2G12A, DAG1, HLA-A, LMNA, MMP14, ABCG2, SUCNR1, PF4V1, RYK, ALDH3B1, MGAM, BPNT1, FDFT1, CD83, LRP8, TPBG, SLC5A6, ITGA6, CHIT1, ZP3, NOTCH2NLA, PTX3, CEACAM3, HAPLN3, CYSLTR2, QDPR, TNFRSF11A, FLT4, CRISP2, FBN2, SLC22A17, SELL, ADAM12, FGF17, PTP4A1, CYTL1, HMGB2, PTK6, PPARG, CASP7, SORD, JAM3, S1PR1, EGLN1, VCAM1, CD1A, SMPDL3B, GPR162, GPR160, GFOD2, CAPN2, C1R, HMGCR, MAP3K6, DHFR2, LAMA2, IGF1R, PRKAA1, CSNK1A1L, IFNAR1, ODC1, PRSS3, CXCL6, GCK, PNMT, XCR1, GALNT1, TGFBR2, KLHL25, ANGPT4, UHMK1, LIPC, TAOK3, ABCA7, PPIG, SDR42E1, GDF11, CALM1, STAT6, ANXA1, KCNJ12, LRP1, PPIL6, SERPINF2, TPCN2, SRPK2, TM4SF1, TGFB3, RXFP2, CYP2J2, BOLA3, CRISPLD2, IFNL1, FURIN, ITIH4, SIGLEC11, ATP2C1, PDGFC, CD46, SYK, CLCF1, TUBA1C, CLSTN1, SRGN, NRBP1, HCAR3, ABCC3, LAMC3, MAP4K2, VPREB1, PXDNL, GPR132, SLC12A2, IL32, CCL28, SLC27A4, ATP2A1, THBS1, LAMB2, GALK1, TRIO, SMG1, GALC, GPX7, SERPINB1, DDR1, ATR, MR1, P2RY1, GUCY1A1, TSHR, PSMB4, NPPA, RPS6KA4, TOR2A, TRPV3, FCN1, VASH1, PINK1, SPINK2, SFRP1, CACNB4, IFNGR2, CHST2, CD8A, SIRT2, COL9A2, MANBA, MYLK, CNGA1, PPT1, EPDR1, SLC19A1, TNFRSF1B, HDAC4, TTN, FCAR, CD58, PSMB11, L3MBTL1, CARM1, SEMA7A, SLC12A9, MMP1, KCNT1, ATP1A4, CDK14, ALB, BIRC2, PRKD2, APH1B, TNFSF13, BTN3A1, PPIB, IFNGR1, MAN1B1, IL1RAP, PRSS33, PI16, KBTBD7, NAPSA, GPR84, CD1E, IL27, TUBA1B, CNP, P2RX5, FYN, MINK1, HLA-C, LPAR1, AHCY, SPEG, OGA, CTSH, PPAT, KLHL17, ITLN1, MAP3K1, CD320, CDK3, KCNK5, EFEMP2, EMID1, ACVR2A, FKBP9, BST1, RAMP3, ADGRL1, CD36, SLC29A2, C3AR1, MFNG, GMNN, IGFBP3, MINPP1, RPS6KA1, TNF, CCNH, PARP4, EREG, VKORC1L1, KCNG1, P4HTM, YARS1, KIR3DL2, SLAMF7, LAMB3, STK17B, SNAP23, TUBA4A, SLCO4C1, TNFRSF19, CASP6, HDAC7, TMED10, ADAMDEC1, WNK2, EMILIN2, PRSS22, HKDC1, SEMG1, ITGA1, SEMA3A, NAGA, SPP1, LPAR3, TNFRSF4, NR2F6, CELSR2, DAPK1, NAE1, MMP19, THBS3, CDK15, PTPN2, IKBKE, LILRA6, CD3G, UTP11, FSTL4, AGRN, NOTCH4, CLEC3B, EFNA5, TRPV4, SELENOS, CD1C, HTT, APH1A, DHRS7, MPZL3, MAP4K1, KCNA6, CD177, LEP, MFAP1, COCH, CD300C, HIPK3, IGSF8, PGLYRP1, ATG4C, C1RL, PIM1, STK11, VIM, H1-2, CHRNE, TEX14, TRPM4, CYP46A1, CD300LD, PGD, SLC6A20, MGST3, KAT2B, CAMKK2, TXNRD3, ITIH2, STK39, UBA6, ALOX15B, FGFBP2, PYGL, TUBB1, RAD51, ALDH16A1, COL4A1, IL18R1, TMEM9B, PTP4A2, H4C16, GRK5, CR2, HDAC10, S1PR5, CSNK1A1, KDSR, F13A1, SLC18A1, PRKCQ, CSNK1G3, LPL, PRSS1, KMO, ANXA2, CTSG, COL5A2, ESR1, CTSS, LTA, CYP24A1, MGAT4A, APOM, NQO2, CCL3, IFI30, CD300LF, GPR55, TCN1, MAPK8, STIM2, CATSPER2, ITGAL, IGSF11, HSPA5, PODN, ADORA2B, MAST3, NEU1, ITGB1, CD82, RPS6KB2, LSS, NOG, LMTK1, SIK3, SCN8A, UTS2, ADGRG3, KHK, VRK1, MERTK, PDGFB, VDR, CLU, CD248, VIT, FAT4, ERBB2, ABCB8, SLC22A15, KCNB1, KLHL23, PIK3CB, PSPN, ATRN, CTNNB1, KLHL32, PCSK6, CORIN, GNPTG, PEAK1, BLK, HLA-DQA2, ADH5, LDLR, MAST2, CTSZ, PTPN12, CAD, NR1I2, GABRD, TSG101, KCNG2, CILP, TNFSF12, TM2D1, THBD, RYR2, FBP1, TGM2, IL12RB1, CASP3, H4C5, SLC27A1, CA4, KBTBD11, GSTCD, COL4A2, SERPINI1, FGFR2, S100A13, POLE, LYN, KLK14, ACRBP, CDC42BPA, IRAK3, ADRB2, TXNDC12, NKTR, FCGR2A, EFNA1, CTSC, RPS6KL1, NUP210, C1S, ARSG, LILRA3, FXYD2, TLR4, CAMK2G, NCOA3, CXCL9, HPGDS, KCNH3, GUSB, SLC44A1, CFD, XCL2, CTLA4, CACNA1D, A2M, PRR29, CYP4V2, BMP8B, LRRN1, ATRAID, TPP1, APOBEC3A, GPR161, DBH, MYDGF, CYP4F2, F2RL1, COL9A3, PSAP, CCL4L1, NOS2, BIRC5, CHRNA2, PTPRJ, KLHL6, FKBP2, PDF, PTPRN, CRY2, CRB2, LTBP3, TRPM6, LGR6, NRXN1, CDH1, SLC7A8, CSNK1E, ITGB3, MKNK2, KLRB1, F10, MAPK11, SPN, COL4A4, NRG1, LINGO2, CEACAM6, PLAU, FN1, SERPINE1, CD109, CYP17A1, CDKN1A, SLC28A3, ESRRA, GPD2, HTRA1, APOL1, COQ8A, TGFB2, CAMK2D, DPP9, TLR9, ATM, ADM, MCL1, B4GALT1, AGRP, FAS, HLA-DRB5, FCGR2C, LILRA1, PDZD2, ECM1, PIK3C3, MPZ, CNR1, MAK, FGF9, IARS1, XCL1, P3H1, SLC22A14, FASN, ITGA10, MMRN1, PIGK, SLC12A6, MUC4, FKBP1A, TNFRSF13C, KLHL9, BMP1, FST, ITGAD, ABL2, CD70, GGPS1, NCAM1, STK10, SCD5, SIK2, ROCK1, GPR68, BCL2L1, TUFT1, PLGLB2, PCOLCE2, ADRA2A, GPNMB, CILK1, PTPRG, C8G, NEK9, HCAR1, TPSAB1, GLUL, LY75, IGFBP2, ME1, CA6, PSMA6, CALM2, APP, ACP6, FKBP15, CD27, C4BPB, CBLN3, RXRA, LIMK1, GRK4, GPR85, SNAP29, ADGRE2, COLQ, KCNA3, ABCC4, LILRB5, CDH13, UGGT1, IL15RA, PRSS53, SERPINE2, ATG4B, EP300, CYP4F22, AXIN2, NOTCH2, HGF, LAIR1, RORC, LRRC4, PTPRF, IKBKB, LRRN3, SAE1, GSTO1, PRADC1, CHEK1, GSTP1, BCL2A1, IL17RA, ACVR2B, METAP1, HNMT, CHST13, NEK7, ITGA7, QSOX1, STK25, IL15, CPXM1, KLRC2, CHID1, IMPG2, SLC24A1, TSPO, ZAP70, FCGR2B, NPTX2, C1QB, PDGFA, NENF, APAF1, EVI2B, PLAT, CHL1, MAPK3, PRG4, GPR18, SENP6, SCD, RIPK4, MMP9, CXCL1, COL4A3, DEAF1, PSEN2, C2, GAS6, WNT7A, COL5A3, SCRG1, HBEGF, PRCP, GUCY2C, LRRC17, BIRC3, SLC9A3, PRKD3, TUBB6, COL13A1, COL17A1, GNS, HCN3, CPT1A, LYPD5, LRRC4B, NTSR1, IL2RB, ABCC10, CDK11A, NR1H3, DRD4, HS3ST1, CPT2, CD59, UCHL1, KLHL36, LDHA, RRM1, NUAK1, ATP2A2, CD63, TLR6, CD55, SLC5A11, USP7, PDGFD, NFKBIA, LYG1, IL21R, UGT2B11, SPOCK2, MVD, CPA3, PRSS36, SSTR3, RARG, PIGF, KCNS1, SLC12A1, H1-4, NT5E, CFH, CD300A, BMP2K, SRD5A1, ATP1B1, LEPR, GZMM, GPR183, HMOX1, CBR3, SDC2, IL1R2, ABHD12, TBXA2R, FCGR3B, TFRC, DGAT1, CTSD, GPR42, GPR83, P2RY13, CHI3L1, AHR, GALNT2, TWSG1, GSTT1, GPA33, ADAMTS10, NEK3, ENGASE, PKD2, KLHL5, ULK2, LIPM, LAMP3, GPLD1, CDC7, F11R, HRH1, ENC1, CASP9, TK2, CACNA2D2, S1PR4, ARSA, CRTAM, H3C6, TXNRD2, LRRK1, OXSR1, MAP3K2, GPBAR1, MMP8, IRAK2, TNFRSF10C, CD226, VMO1, CTRC, POLD1, ITGB2, PIP4K2B, SEMA3C, PLK3, TNFRSF9, LY96, EPHB3, CHADL, VAMP8, HSD17B1, ADAM23, MITF, DGCR6, MAP3K5, PF4, IL1B, TMED9, DHRS3, BRPF3, CD52, CNDP1, TLR2, SERPINC1, TAB1, SLC6A6, EPHA1, TRPC1, LILRB2, DEFA4, CYP21A2, WDR1, PRKAB1, SULT1A1, FCRL5, CSNK1G1, MARK3, BSG, RTN4R, PTGFRN, PRKCD, MAP4K4, COL8A2, RTN3, TNFSF13B, SMC3, TXN, ORM1, PCYOX1L, TKT, PDK1, NQO1, PIK3C2B, H4C12, SMPD2, KCNC3, PNP, PTPN22, VRK2, FMO5, CACNA1E, CAMK4, C3, HIPK2, ANGPT2, SERPINB10, MSR1, CD300LB, AQP1, DHRS4L2, LGALS3, STK33, UGT2B28, PLA2G6, ENTPD6, GIPR, CCL4L2, MAP3K13, PLAUR, SLC5A3, SLC39A6, ADORA1, NEK8, ITGA3, LNPEP, TLR3, MAPK13, JAML, SERPINB6, NEK10, SLC11A2, GSTO2, IL7R, GFM1, MAP2K1, CYP11A1, DHRS7B, CPQ, SLC40A1, CAMKK1, PLD1, MAPK6, KLKB1, ENTPD1, VEGFA, MAP3K3, ROR2, BPI, CCR9, CDKL1, CD47, NDFIP1, DST, TBK1, CD7, TGFBR1, PTGER4, KIR2DS4, PTK2, LAMA5, PAK2, COL27A1, FDPS, GP5, P2RX1, ITGAM, ACKR1, KCNE1, KLHL29, UBE2N, ELANE, ERP29, YES1, IGFBP6, CYB5R3, STK32B, CTBS, EPHX1, TFPI, EGFL8, PRP4K, TUBB4A, CLEC11A, GAA, CRTAP, GPR65, RBBP9, LGALS9, VAMP1, CSNK1G2, PROCR, LIPE, PDCD1, MDM2, MAP3K12, IL12RB2, HSD17B11, MME, FNTA, CDK18, KLF5, HMMR, PTPN7, ROCK2, LOX, PROK2, GANAB, FCER1A, DNMT1, NECTIN3, TNFSF14, CXCL8, CX3CR1, SBK1, COL11A2, GGH, GYPA, MASP2, CCND2, TRPV1, CTSF, RPS6KB1, TNFRSF10D, PLK1, NCEH1, SLC6A13, CDK10, AMY2B, TESK1, SERPINB9, ABHD16A, PDE4A, KLHL35, TNK2, CLEC10A, PIP5K1C, MAPKAPK3, ALDH8A1, KCNQ1, DLD, PTPRC, EFTUD2, PLEK, DHRS1, DCLK2, BRCA1, HLA-DRA, PARP3, CAPZA2, TRPC6, TGFBR3, HLA-B, GPX3, FLT1, ICAM3, CD72, ATF1, P2RY14, ILK, ITK, AKR1C3, GPC1, DRAXIN, MAPK9, CEL, RORA, CCR1, BOLA1, SLAMF6, COL5A1, TNIK, CACNA1H, PASK, ABL1, CSF1, SLC7A5, FPR3, ARNT, EHMT1, PLCG2, NAGLU, ANTXR2, PHKG2, DLK1, SIGLEC6, TLR1, SLC2A4, HMGB1, CACNB3, FCER2, IL1RN, INSR, SLC5A10, CD101, FCRL1, NTNG1, CD93, STAT1, BRSK2, ABCA13, CLCN3, CD3D, GNRH1, TGFA, CYP2C8, IL18RAP, PARP2, DDO, STK40, BCL2L2, MMRN2, ADGRE3, KBTBD2, EPHX2, CDK2, DUSP3, TRPM7, UPK3A, NBL1, MS4A1, FGFRL1, HRH4, CDK20, ACP3, CAT, TNFSF10, PIP5K1A, CHRFAM7A, KLHL33, RYR1, GDF9, CXCL10, DKK3, PIK3R1, BMP2, BLM, PPID, AKR1C2, RIOK2, SERPINF1, PARP1, BPHL, EIF2AK1, CDC42, STAT5A, SLC3A2, ICOS, OPN3, APOD, GPR15, TUBA1A, NR2C1, PGLYRP2, GAK, FPR2, REG4, F5, EIF4E, KARS1, AGGF1, HSD17B7, ASIC1, KLHL8, CD164L2, KLHL18, ADAM10, EHMT2, DOT1L, KCNH8, HSPH1, SCPEP1, JUN, TRPC3, ENHO, DHCR7, KLHL28, ITPR3, AURKA, P2RX7, COL23A1, ITGA9, ADAMTS2, TSSK6, ALOX12, PON2, IL6ST, RCE1, ALOX5AP, PCYOX1, COL26A1, KCNK6, CYB5D2, SIDT2, MPL, GP1BA, PLBD2, CD300E, LDHB, PPARA, METRN, HSD3B7, FASLG, IMPDH2, JAK2, FSTL1, CCL3L3, IMPDH1, CD40, DKK2, GYPC, HSPG2, ITPR2, C4A, CD14, H6PD, IL6R, ADM2, H4C8, FBLN2, LIG1, PSMB1, EGF, MAP2K2, EEF2, EGLN3, SLAMF1, GPX1, GNAS, EPHB4, MASTL, PDE6C, NID2, AURKC, PLSCR1, PDE8A, TCN2, LACTB, KIR2DL4, KIF11, ATP2C2, CISD1, ERCC5, CDK4, BCL2, MAPK14, APOA2, KCNA2, ADORA3, ATP2B2, PRKD1, AOAH, CCR2, TNFRSF25, CACNA1A, CTSE, P2RY12, DNMT3B, GAN, GANC, SOD2, LAIR2, DPEP3, DAPK2, MOK, ATP7B, KIR2DL1, STK35, TNFRSF18, ENG, TNXB, ALDH1A2, PPWD1, HPSE, TIMP2, LGALS1, SLCO5A1, DNAJB11, EPHB1, CD244, CXCL5, ICMT, NAXE, DDOST, WNT3, CDKL3, LILRA2, GGT5, SMPDL3A, COL6A3, TXNRD1, LTBP2, RPN1, TNFRSF10B, ITPR1, MLKL, TMED1, CCNT1, LAMC1, UBA2, PAK4, CACNA2D4, DHODH, SCN2B, SGSH, TUBE1, GRK6, ALPL, SLC22A1, SIRPB1, CXCL16, ADAMTS5, BMP4, PRMT3, GYPB, MMP15, KLHL12, ABCG1, IGLL1, TEC, ITGB5, DPEP2, VSTM1, EPHA4, SOD1, OLFM4, RET, PTPN1, NEK4, SLC12A4, HLCS, WDR5, GNLY, CD5, NELL2, IGF2R, UPP1, RTN4RL1, FGF2, EPOR, LMAN1, PRKCA, CD302, JAM2, SPINT1, NR1D2, CYP4B1, STAT3, LY86, RECQL, LILRB1, TFF3, COL6A2, MC1R, CCL23, RHCE, IFIT1, VAMP2, IVNS1ABP, PDE2A, KEAP1, CELA1, BICD1, ORM2, PLXNC1, PLA2G4A, PDE7B, C1QA, PRKCH, CHSY1, NFKB1, ANGPT1, TRPV6, FAAH, EDN3, MIF, CDK5R1, IL40, USP47, SIK1, EPHB2, CETP, SMO, MMEL1, HABP4, TPCN1, PPP1CA, PSMB7, TNFRSF14, LGALS8, INSL3, CD9, CLEC4C, CBR1, PIK3CD, PSMB10, P2RY6, STAT5B, FAM3B, FAM20A, MAPK1, H3C4, IL10RA, KLK1, RRM2B, SLC5A9, HTRA3, SLC6A16, ACACB, NUAK2, VCL, SCGB3A1, THNSL2, S1PR3, BMPR2, S1PR2, ACLY, C5AR1, IFITM1, VN1R1, CSK, PCSK5, TUBG2, ESR2, VIPR1, CCR8, FZD3, NR2C2, KISS1R, SGK3, KCNH2, CAPN1, ALDH6A1, ATP2B4, TRPV2, KDM1A, CYP26B1, PRB3, VSIR, PHKG1, THBS4, C4B, AEBP1, METAP2, CPM, CTSW, LTB4R2, SULT2B1, LTB, TUBD1, PPIL1, ALDH1A1, MBNL1, SCN4A, ADAM28, HEXA, SCNN1A, C1QTNF6, BCAT1, NCR1, DHRS12, THRB, LOXL2, GBA2, CAMK1, CSF1R, PGF, FOLR3, C6orf120, CALCRL, FBLN5, GPR3, MAN2B1, CELSR1, MAP3K7, NUP62, EPHA10, OMG, EBPL, IL4, SLC18A2, STK36, SLC5A2, TUBB2A, NID1, PDCD1LG2, PAOX, GGT7, ADK, CACNA1C, PRNP, RNASEH1, MSLN, NR1I3, NR6A1, C5, DCT, BTLA, SERPINA1, SLCO4A1, ABAT, IL18, P2RX4, HCAR2, PPOX, CPAMD8, IFNG, CR1, PLD2, KL, PGGT1B, NAMPT, CHST12, DPP8, GREM2, MBTPS1, AMH, PTGER2, FLRT1, LRG1, IGFBP7, ACE, GSTA4, HCK, ESAM, PIK3C2A, FGFR4, CACNG6, DAGLA, ST3GAL4, HTR3B, CAPZA1, ACVR1, FCRL6, SLCO3A1, CHUK, PSMB6, ADGRG1, SLC6A12, TDP1, PIM3, MAST4, CA14, TNFSF4, CDK13, TAC4, KCNJ15, PDE6G, SPINT2, THSD1, UGT8, MYO3B, XBP1, CRISP3, GDF7, LTA4H, TGM1, ALDH3A2, SCN5A, SPX, CELSR3, ACVR1B, ENPP1, MTAP, LCAT, LAD1, PLIN2, ADAMTS6, OVGP1, CASP1, SNRK, THBS2, PRKCB, PIN1, SLC22A3, SIGLEC7, ULBP2, KCNK17, CD86, KDM1B, ERBIN, KLHL26, ROR1, NRP1, CDK19, CD274, CST7, GZMK, AKR1B1, NMT1, TP53, DPP4, PLXNB1, MAP2K4, GP9, TPH1, SFN, OVCH1, RETN, GSTM1, CACNB2, NUCB1, RELA, ATP1B2, MAP2K3, HILPDA, IL16, PIK3R4, EGLN2, GSTM4, RHD, TNFSF8, GPR25, GRIN2D, AURKB, LIMK2, PIGT, IL18BP, F12, WNK1, SSR1, AKR1A1, FPGS, ADAMTS4, SDC4, DYRK2, SIGLEC12, SCG5, MAP3K11, PPM1B, TRAP1, SLC29A1, PTK2B, OXTR, NR4A2, OCLN, ITGA5, NECTIN2, FUCA1, TAFA1, LTB4R, TREM1, MAPKAPK5, MATN2, PKN1, PSMA4, NECTIN1, ERN1, ITGAV, CXCR6, CD34, CYP27A1, CD4, HSP90B1, KLHL22, FSTL3, WNT16, LILRB4, GPR171, GSK3B, CD69, MRGPRE, HDGF, PHOSPHO1, SFTPB, KRT18, BRSK1, FGL2, GPX4, CDC25B, PSMB2, GPR17, NOD1, INHBB, CYP2S1, EXTL2, SYT15, ACP1, PTPN13, JAG1, CES2, SLC2A5, PMP22, NCSTN, TAS1R3, FCGRT, S100A12, MGMT, SIRT3, BTN3A2, RIPK3, CRIM1, COL15A1, B2M, MAP3K4, CACNG8, SMPD1, KLHL2, IL1R1, PLA2G2C, ITIH3, MTOR, CDK7, IL17RB, KIR3DL1, FGR, CYP51A1, XYLT1, CCL2, PDE6H, DHRS4, CRHR2, KDM4C, HPD, PZP, TNFRSF10A, CHRNB1, ST14, MKNK1, ERAP1, PKN3, NOTCH1, THRA, FPR1, CNGA4, HYAL3, IL17RC, GPR153, PLA2G7, VKORC1, PSMB5, FBN1, TIE1, TBXAS1, ASGR1, LCN8, MAP4K5, NODAL, TNKS2, CDK12, CDC42BPB, HTR3A, SPOCK1, HSD17B14, CCND1, CD1B, H1-0, CDK17, GPR19, SIGLEC9, YWHAG, CCL25, DERL1, PVR, TYK2, HTRA4, IDO1, PTPRS, NR3C2, SEMA4D, FCGR1A, IK, MST1, SCGB1C1, GGT1, VWF, SULT1B1, CCL4, CCRL2, CCNA1, PSEN1, ADORA2A, SLC22A16, TYMS, PIK3CA, LYZ, UCHL3, TPO, KALRN, CCND3, STK4, PROS1, AKT1, KLHL20, IL12A, PKD2L1, ADRB1, CD38, MUC16, NPC1, NGFR, ST6GAL1, GPC2, COL6A1, MADCAM1, ACP2, EIF4A1, LPAR2, NCR3, SPACA3, OLFML2B, KBTBD8, SLC6A19, DNPEP, PPARD, SEMA4B, CYP4F12, GRK3, GPR20, OBSCN, DPP7, LTF, NETO2, RELT, HLA-DPB1, SELP, RANBP2, RIPK1, TUB, PEPD, ALDH2, GART, OPRL1, ABCC2, CALM3, VCP, TEX101, ACVR1C, LCN2, ENDOU, GSR, PLAA, BTN3A3, DAPK3, CYP2E1, TSSK4, FNTB, PTGDS, NEK6, CYP2D6, MCOLN2, RNASET2, TMEM123
